Paper: PMC5653666
Source: Rummagene, which extracts columns of genes from supplementary tables. Genes are given as human symbols even where the study used another organism, and not in the table's order.

Column: 41467_2017_942_MOESM3_ESM.xlsx-Sheet1-Supplementary_Data_1_RNA-Seq_pooled_SNP_analysis_of_8988T_KRAS_intact_and_knockout_clones
Caption: the sgRNAs (Supplementary Fig. 3c). Mutation analysis of RNA-sequencing (RNA-Seq) from 8988T (Supplementary Data **1**)  Supplementary Data 1
Genes (381): ABL2 ACBD7 ADAR AJUBA AMD1 ANKRD10 ANKRD52 ANP32A APOBEC3C ARCN1 ARFGEF2 ARGLU1 ARSD ASTN2 ATN1 ATP11B ATP5ME AUNIP B4GALT5 BAZ1B BLCAP BMP7 BMS1 BOK BPNT1 BPNT2 BZW1 C6orf62 C6orf89 C8orf33 CACFD1 CANX CAPZB CASP2 CAVIN1 CBFA2T2 CBX1 CCDC43 CCDC92 CCNYL1 CDC27 CDC42 CDCA4 CDCA8 CDK11B CDK16 CDS2 CDV3 CEBPZ CENPN CEP250 CFAP97 CFLAR CLPTM1L CLSTN1 CMIP CMTM4 CNOT6L COX18 COX7A2L CRCP CTSB CWF19L1 CYBA CYBRD1 CYP24A1 DAXX DCAF16 DDX11 DDX19A DENND6A DESI1 DFFA DHFR DHRS7 DHX36 DIABLO DMKN DNAJC24 DNTTIP1 DTWD2 DTX2 DUSP1 E2F1 EDC3 EEF1A1 EHD4 EHMT2 EIF2S2 EIF3D EIF4A2 EIF4G3 EIF5B ELP5 ENTPD1 EOGT EP400 EPB41 EPG5 ERCC1 ERO1A EXOC1 EXT2 F11R FAHD2B FAM193B FAM217B FAM3C FBXL18 FCF1 FLNB FOXRED2 GATC GATD1 GCAT GINS1 GJC1 GLS GNAI2 GNB1 GNL3L GNPDA1 GNPNAT1 GORASP2 GRAMD1A GSR GTF2H3 GTPBP10 H6PD HERC2 HFE HIPK3 HLA-A HLA-B HLA-C HMCES HNRNPA2B1 HNRNPD HNRNPF HPS5 IFI6 IFITM3 IKBIP INPP5B IQSEC1 IRGQ JADE2 JOSD1 JOSD2 KATNB1 KCTD13 KHSRP KIF20B KLF6 KLHL20 KPNA6 KPNB1 KRT8 KTN1 LAMP2 LANCL2 LAPTM4B LARP1 LIMD1 LLGL1 LNPEP LONP2 LPIN3 MACF1 MAGT1 MAPKAPK2 MARCHF4 MARCHF6 MARCHF7 MARK3 MAT2B MAVS MCM4 MCRIP1 MCUR1 MDK MDM2 MED15 METTL21A MFGE8 MPHOSPH8 MRNIP MROH1 MRPL21 MRPL30 MRPS16 MRPS6 MSMP MT1X MTDH MYC MYH9 MYL12B NAA15 NAA25 NBPF15 NBPF3 NBPF8 NCOR1 NDUFC2-KCTD14 NKIRAS1 NMT2 NOCT NUP214 NUP43 OBI1 ORC4 PAICS PBX2 PDE4DIP PDPK1 PFKM PGAM5 PHAX PHF6 PIEZO1 PKD1 PLA2G6 PLCB3 PLEC PLEKHA2 PLEKHM1 POLH POLL PON2 PPIA PRELID3B PREPL PRNP PRPF40A PRR11 PRRC2C PSAP PSMB2 PTP4A2 PTPN14 PTPRF PTPRG PTPRJ PWP2 PXMP4 QPCTL RAB11FIP1 RAB3B RAB5A RABGAP1 RABGEF1 RAP1GDS1 RASSF3 RBBP9 RCN2 RECQL RERE RFC1 RIPOR1 RNASEK RNF19A RPL26 RPL27A RPL32 RPL36AL RPS3 RRM2 RRP15 RRP7A RSF1 RSU1 RUSC2 S100A2 SATB1 SCAP SDC4 SDHD SEC14L1 SEC61A1 SEC63 SENP3 SFR1 SH3BGRL SHISA9 SHQ1 SLC15A4 SLC17A5 SLC25A1 SLC25A3 SLC26A2 SLC2A1 SLC2A4RG SLC31A1 SLC37A4 SLC38A10 SLC71A2 SLMAP SMARCD2 SMC4 SMCR8 SMG1 SNRNP200 SNRPD3 SP2 SPCS3 SPECC1 SRPK2 SRSF5 SSR3 STARD4 STEEP1 STK4 SWAP70 SYNRG TAF1 TAF9B TAP2 TAPBP TARS2 TBCD TBL1XR1 TIMM23 TIPE1 TLK2 TM7SF2 TMEM170A TMEM212 TMEM50A TMOD3 TMPO TMSB4X TNPO1 TOB2 TOMM6 TONSL TPT1 TRAPPC2 TRIOBP TRMT9B TTPAL TUB TUBA1C TXNDC15 TXNRD2 UAP1L1 UBAP2L UBE2K UBE2Q1 UBE3A UBR4 UBXN2A UPK3B URGCP-MRPS24 URI1 URM1 USP10 USP33 VAPA VCF2 VHL VIM VMA12 VPS52 WASF1 WBP1L WDR12 XIAP XPC YBX1 YME1L1 YWHAE ZDHHC20 ZFAND5 ZFP41 ZMYM5 ZNF33B ZNF367 ZNF431 ZNF562 ZNF707
